Paper: PMC5517040 (part 19 of 40)
Gene lists read by software from the paper's tables and supplementary files (Rummagene). Names were converted to human gene symbols, whatever the organism studied; row order is not kept.

Column: pcbi.1005633.s010.xlsx-Table_S8-Unnamed_937
Caption: stage IIIB LUAD in TCGA (Table 1), with 10 sDNBs identified by our method (**S8 Table**)  The genes of sDNB of every sample in stage IIIB for LUAD.(XLSX)  Click here for additional data file
Genes (5): SLC39A6, PROM1, KIF20A, POLG2, GRHL3

Column: pcbi.1005633.s010.xlsx-Table_S8-Unnamed_938
Caption: stage IIIB LUAD in TCGA (Table 1), with 10 sDNBs identified by our method (**S8 Table**)  The genes of sDNB of every sample in stage IIIB for LUAD.(XLSX)  Click here for additional data file
Genes (5): CKAP2L, LGI2, HJURP, TERT, UBFD1

Column: pcbi.1005633.s010.xlsx-Table_S8-Unnamed_939
Caption: stage IIIB LUAD in TCGA (Table 1), with 10 sDNBs identified by our method (**S8 Table**)  The genes of sDNB of every sample in stage IIIB for LUAD.(XLSX)  Click here for additional data file
Genes (5): RHBDL2, CBARP, ELAPOR1, CLDN10, E2F8

Column: pcbi.1005633.s010.xlsx-Table_S8-Unnamed_941
Caption: stage IIIB LUAD in TCGA (Table 1), with 10 sDNBs identified by our method (**S8 Table**)  The genes of sDNB of every sample in stage IIIB for LUAD.(XLSX)  Click here for additional data file
Genes (5): PNPLA5, E2F7, LCN2, SLC38A1, OR1E1

Column: pcbi.1005633.s010.xlsx-Table_S8-Unnamed_943
Caption: stage IIIB LUAD in TCGA (Table 1), with 10 sDNBs identified by our method (**S8 Table**)  The genes of sDNB of every sample in stage IIIB for LUAD.(XLSX)  Click here for additional data file
Genes (5): NUF2, FAM24B, KCNN4, MND1, PCDH7

Column: pcbi.1005633.s010.xlsx-Table_S8-Unnamed_944
Caption: stage IIIB LUAD in TCGA (Table 1), with 10 sDNBs identified by our method (**S8 Table**)  The genes of sDNB of every sample in stage IIIB for LUAD.(XLSX)  Click here for additional data file
Genes (5): MUC16, ECT2, SNRPF, CSTF3, ASPHD2

Column: pcbi.1005633.s010.xlsx-Table_S8-Unnamed_946
Caption: stage IIIB LUAD in TCGA (Table 1), with 10 sDNBs identified by our method (**S8 Table**)  The genes of sDNB of every sample in stage IIIB for LUAD.(XLSX)  Click here for additional data file
Genes (5): BORCS5, IL22RA2, HAUS3, SLC25A29, DDX47

Column: pcbi.1005633.s010.xlsx-Table_S8-Unnamed_947
Caption: stage IIIB LUAD in TCGA (Table 1), with 10 sDNBs identified by our method (**S8 Table**)  The genes of sDNB of every sample in stage IIIB for LUAD.(XLSX)  Click here for additional data file
Genes (5): STYK1, C5orf34, RHBG, RAD51AP1, PPP1R14B

Column: pcbi.1005633.s010.xlsx-Table_S8-Unnamed_948
Caption: stage IIIB LUAD in TCGA (Table 1), with 10 sDNBs identified by our method (**S8 Table**)  The genes of sDNB of every sample in stage IIIB for LUAD.(XLSX)  Click here for additional data file
Genes (5): MCF2, DOC2A, PRSS50, TMEM184A, CDCA7

Column: pcbi.1005633.s010.xlsx-Table_S8-Unnamed_949
Caption: stage IIIB LUAD in TCGA (Table 1), with 10 sDNBs identified by our method (**S8 Table**)  The genes of sDNB of every sample in stage IIIB for LUAD.(XLSX)  Click here for additional data file
Genes (5): RAB26, SLC7A1, SPINK4, GNB3, UBE2C

Column: pcbi.1005633.s010.xlsx-Table_S8-Unnamed_950
Caption: stage IIIB LUAD in TCGA (Table 1), with 10 sDNBs identified by our method (**S8 Table**)  The genes of sDNB of every sample in stage IIIB for LUAD.(XLSX)  Click here for additional data file
Genes (5): MCM4, SLC51B, TMEM156, PKMYT1, UTP14A

Column: pcbi.1005633.s011.xlsx-Table_S9-Unnamed_3
Caption: STAD in TCGA (Table 1), and 20 sDNBs were identified from these 20 samples (**S9 Table**)  The genes of sDNB of every sample in stage IIIB for STAD.(XLSX)  Click here for additional data file
Genes (13): NTN3, CPNE7, CUL7, WT1, RBL1, RDH8, LIPE, OR11A1, FOXL2, MMP13, MAGEA8, SNAI2, LCE1E

Column: pcbi.1005633.s011.xlsx-Table_S9-Unnamed_4
Caption: STAD in TCGA (Table 1), and 20 sDNBs were identified from these 20 samples (**S9 Table**)  The genes of sDNB of every sample in stage IIIB for STAD.(XLSX)  Click here for additional data file
Genes (16): IL11, CXCL10, APOE, CYLC2, NPSR1, MMP10, WNT8A, GABRG1, SEPTIN4, ADCY1, FBL, FAM86B2, CABP4, BGN, FAP, CXCL9

Column: pcbi.1005633.s011.xlsx-Table_S9-Unnamed_5
Caption: STAD in TCGA (Table 1), and 20 sDNBs were identified from these 20 samples (**S9 Table**)  The genes of sDNB of every sample in stage IIIB for STAD.(XLSX)  Click here for additional data file
Genes (15): VRTN, MATN3, USP26, LHX3, DCDC2, LIPC, PLEKHG4, MAGEC1, FOXS1, DNASE2B, RBP4, CGAS, IGFL3, TUBB3, AMHR2

Column: pcbi.1005633.s011.xlsx-Table_S9-Unnamed_6
Caption: STAD in TCGA (Table 1), and 20 sDNBs were identified from these 20 samples (**S9 Table**)  The genes of sDNB of every sample in stage IIIB for STAD.(XLSX)  Click here for additional data file
Genes (15): PABPC1L, ACTL8, PKP4, OR7C2, TLE6, RDH8, CFAP47, TRIML1, VMO1, OR1J2, LHX9, AKR1C8, SP8, LAMP5, PAX2

Column: pcbi.1005633.s011.xlsx-Table_S9-Unnamed_7
Caption: STAD in TCGA (Table 1), and 20 sDNBs were identified from these 20 samples (**S9 Table**)  The genes of sDNB of every sample in stage IIIB for STAD.(XLSX)  Click here for additional data file
Genes (18): PIWIL1, HMGA2, KCNG3, CCDC77, H2BC11, OLR1, RNF43, ZNF114, PTCH2, BMP1, IPO8, LHFPL4, FOXL2, MMP3, ACTR5, PADI3, HAPLN3, TBX20

Column: pcbi.1005633.s011.xlsx-Table_S9-Unnamed_8
Caption: STAD in TCGA (Table 1), and 20 sDNBs were identified from these 20 samples (**S9 Table**)  The genes of sDNB of every sample in stage IIIB for STAD.(XLSX)  Click here for additional data file
Genes (14): EN2, ARSI, WASF3, COL26A1, ADAMTS20, HOXC9, CXCL8, HOXC11, TINAGL1, KLF17, OLFML2B, MCOLN2, MEIOC, HMGA2

Column: pcbi.1005633.s011.xlsx-Table_S9-Unnamed_9
Caption: STAD in TCGA (Table 1), and 20 sDNBs were identified from these 20 samples (**S9 Table**)  The genes of sDNB of every sample in stage IIIB for STAD.(XLSX)  Click here for additional data file
Genes (18): IL11, FOXS1, NANOS2, FBXW12, TNFSF11, DRAXIN, RDH8, LCE1E, APOC1, MMP8, HTR1F, ZNF479, ADAMTS12, TIGD1, HEYL, PI15, ELFN1, IFNA1

Column: pcbi.1005633.s011.xlsx-Table_S9-Unnamed_10
Caption: STAD in TCGA (Table 1), and 20 sDNBs were identified from these 20 samples (**S9 Table**)  The genes of sDNB of every sample in stage IIIB for STAD.(XLSX)  Click here for additional data file
Genes (14): TTYH1, ITGB6, C20orf202, LRRN1, DRD1, HAVCR1, ECT2, SCN8A, FGF20, PI15, ELFN1, KIF26B, CNIH3, DMBX1

Column: pcbi.1005633.s011.xlsx-Table_S9-Unnamed_11
Caption: STAD in TCGA (Table 1), and 20 sDNBs were identified from these 20 samples (**S9 Table**)  The genes of sDNB of every sample in stage IIIB for STAD.(XLSX)  Click here for additional data file
Genes (12): P4HA1, HMGA2, SSX3, SPAG6, WT1, PHACTR3, HOXC9, CHST1, RGS21, CTHRC1, H2BC11, ACTBL2

Column: pcbi.1005633.s011.xlsx-Table_S9-Unnamed_12
Caption: STAD in TCGA (Table 1), and 20 sDNBs were identified from these 20 samples (**S9 Table**)  The genes of sDNB of every sample in stage IIIB for STAD.(XLSX)  Click here for additional data file
Genes (18): TRMT6, WNT11, SALL4, RDH8, COL1A1, INHBA, CD84, MAT1A, GBP4, CYP2A7, MAGEA11, SPO11, RFPL4A, SH2D4B, NPC1, SCAND3, GBP5, COL22A1

Column: pcbi.1005633.s011.xlsx-Table_S9-Unnamed_13
Caption: STAD in TCGA (Table 1), and 20 sDNBs were identified from these 20 samples (**S9 Table**)  The genes of sDNB of every sample in stage IIIB for STAD.(XLSX)  Click here for additional data file
Genes (18): IL40, MUC12, SPATA3, CLPSL2, MYO18B, PCSK6, GABBR1, LHX1, ARMC3, STRIP2, DLX6, C19orf12, OLR1, DEFB123, HP, TRPM3, GABRD, TMSB15A

Column: pcbi.1005633.s011.xlsx-Table_S9-Unnamed_14
Caption: STAD in TCGA (Table 1), and 20 sDNBs were identified from these 20 samples (**S9 Table**)  The genes of sDNB of every sample in stage IIIB for STAD.(XLSX)  Click here for additional data file
Genes (16): CALB2, RPL7L1, SLC13A1, HAS2, COL10A1, DSCC1, CXCL11, FURIN, FIBCD1, CXCL6, RTBDN, SLC6A2, RFC3, CCT8L2, EPYC, KIF26B

Column: pcbi.1005633.s011.xlsx-Table_S9-Unnamed_15
Caption: STAD in TCGA (Table 1), and 20 sDNBs were identified from these 20 samples (**S9 Table**)  The genes of sDNB of every sample in stage IIIB for STAD.(XLSX)  Click here for additional data file
Genes (15): MAT1A, HOXC9, SPTA1, NEB, CXorf49, VMO1, BRINP2, DSCC1, COL10A1, MAGEA11, IGSF6, CST4, TRIM72, SPESP1, ALPP

Column: pcbi.1005633.s011.xlsx-Table_S9-Unnamed_16
Caption: STAD in TCGA (Table 1), and 20 sDNBs were identified from these 20 samples (**S9 Table**)  The genes of sDNB of every sample in stage IIIB for STAD.(XLSX)  Click here for additional data file
Genes (18): ANKUB1, MC2R, SLC15A5, CXCL9, VWCE, NFYA, NEU1, CLDN16, COL3A1, RTN4RL2, ARRDC5, CRX, CD70, HAPLN3, CST1, CHRNA1, HIC2, RNF32

Column: pcbi.1005633.s011.xlsx-Table_S9-Unnamed_17
Caption: STAD in TCGA (Table 1), and 20 sDNBs were identified from these 20 samples (**S9 Table**)  The genes of sDNB of every sample in stage IIIB for STAD.(XLSX)  Click here for additional data file
Genes (13): BIRC7, ULBP1, SLN, CLDN14, CGB5, LHX2, FCGR2A, MMP3, SYCP2, MMP13, STRIP2, PSTPIP2, BAMBI

Column: pcbi.1005633.s011.xlsx-Table_S9-Unnamed_18
Caption: STAD in TCGA (Table 1), and 20 sDNBs were identified from these 20 samples (**S9 Table**)  The genes of sDNB of every sample in stage IIIB for STAD.(XLSX)  Click here for additional data file
Genes (17): SMOC1, DNAH17, ADAMTS20, KIF26B, NPBWR1, CT83, PKHD1L1, LBP, KIAA1549L, BEST2, CLDN6, SLC24A2, PKD2L1, NEB, XKR5, APOA2, FMO1

Column: pcbi.1005633.s011.xlsx-Table_S9-Unnamed_19
Caption: STAD in TCGA (Table 1), and 20 sDNBs were identified from these 20 samples (**S9 Table**)  The genes of sDNB of every sample in stage IIIB for STAD.(XLSX)  Click here for additional data file
Genes (17): GADL1, IFNL2, DOC2A, NAA38, HS3ST4, APOC1, FBXO47, MAS1, CA5A, CBLN1, HOXC9, KRAS, HSP90AB1, CFAP47, CACNA1G, MS4A6E, FDFT1

Column: pcbi.1005633.s011.xlsx-Table_S9-Unnamed_20
Caption: STAD in TCGA (Table 1), and 20 sDNBs were identified from these 20 samples (**S9 Table**)  The genes of sDNB of every sample in stage IIIB for STAD.(XLSX)  Click here for additional data file
Genes (12): ALPG, MEX3B, FANCB, ESM1, CST1, PAEP, SFRP4, PRSS58, EFEMP1, COL11A1, EPO, SPP1

Column: pcbi.1005633.s011.xlsx-Table_S9-Unnamed_21
Caption: STAD in TCGA (Table 1), and 20 sDNBs were identified from these 20 samples (**S9 Table**)  The genes of sDNB of every sample in stage IIIB for STAD.(XLSX)  Click here for additional data file
Genes (16): RAX2, CLPSL2, PIEZO2, CCDC198, MAGEA12, LAMC2, DDX4, DCSTAMP, C1QTNF8, PRSS21, KRTAP2-3, NOXO1, STK32C, FGFR4, LBP, SPDYC

Column: pcbi.1005633.s011.xlsx-Table_S9-Unnamed_22
Caption: STAD in TCGA (Table 1), and 20 sDNBs were identified from these 20 samples (**S9 Table**)  The genes of sDNB of every sample in stage IIIB for STAD.(XLSX)  Click here for additional data file
Genes (17): MELTF, ABCB11, TREM2, NMB, ACTBL2, KCNJ5, FOXD4L6, NKAIN1, KLHDC7B, DSCC1, MXRA5, C6orf62, ANGPT2, PSG7, DCLRE1C, TNFRSF11B, SMC1B

Column: pcbi.1005633.s011.xlsx-Table_S9-Unnamed_23
Caption: STAD in TCGA (Table 1), and 20 sDNBs were identified from these 20 samples (**S9 Table**)  The genes of sDNB of every sample in stage IIIB for STAD.(XLSX)  Click here for additional data file
Genes (16): ELSPBP1, SLC17A3, NOTCH4, MAGEA12, ZNF469, LHX1, LOX, PADI3, EFCAB3, KCTD13, LHX9, EPYC, OR6S1, MMP8, BEST2, CTHRC1

Column: pcbi.1005633.s011.xlsx-Table_S9-Unnamed_24
Caption: STAD in TCGA (Table 1), and 20 sDNBs were identified from these 20 samples (**S9 Table**)  The genes of sDNB of every sample in stage IIIB for STAD.(XLSX)  Click here for additional data file
Genes (14): DNAJC2, KLF14, ABCE1, PISD, CCL3L1, SNX10, CBLN1, LRRN4, ZNF107, CIMIP5, OR11H4, WNT2, MFAP2, POLH

Column: pcbi.1005633.s011.xlsx-Table_S9-Unnamed_26
Caption: STAD in TCGA (Table 1), and 20 sDNBs were identified from these 20 samples (**S9 Table**)  The genes of sDNB of every sample in stage IIIB for STAD.(XLSX)  Click here for additional data file
Genes (14): OR4K2, LCN1, RASGEF1A, MFAP2, CDH7, EFNB3, MUCL1, KIAA1549, LRRC10, NEK5, ADAMTS2, SPINK13, TRIM71, GPR158

Column: pcbi.1005633.s011.xlsx-Table_S9-Unnamed_27
Caption: STAD in TCGA (Table 1), and 20 sDNBs were identified from these 20 samples (**S9 Table**)  The genes of sDNB of every sample in stage IIIB for STAD.(XLSX)  Click here for additional data file
Genes (14): CHEK1, MC2R, KIF26A, CBY2, WNT11, CGB5, NLRP13, MMP11, MYBPHL, PPM1N, PPDPFL, CCDC166, ADORA1, HOXC8

Column: pcbi.1005633.s011.xlsx-Table_S9-Unnamed_28
Caption: STAD in TCGA (Table 1), and 20 sDNBs were identified from these 20 samples (**S9 Table**)  The genes of sDNB of every sample in stage IIIB for STAD.(XLSX)  Click here for additional data file
Genes (19): APLN, FOXS1, MSR1, FGF17, PABPC1L, SLCO1B1, APCS, R3HDML, OR2AG1, ZNF730, GPC2, STK31, TNFSF4, NUP210L, ADAM30, C1QTNF6, CFAP47, GABRD, HP

Column: pcbi.1005633.s011.xlsx-Table_S9-Unnamed_29
Caption: STAD in TCGA (Table 1), and 20 sDNBs were identified from these 20 samples (**S9 Table**)  The genes of sDNB of every sample in stage IIIB for STAD.(XLSX)  Click here for additional data file
Genes (15): DNMT3B, MELTF, SLC35D3, CCBE1, ADAM12, WNT5B, GGACT, MC2R, TREM2, BIRC7, OR1E2, SLCO1B3, PLEKHG4, CST2, COL10A1

Column: pcbi.1005633.s011.xlsx-Table_S9-Unnamed_30
Caption: STAD in TCGA (Table 1), and 20 sDNBs were identified from these 20 samples (**S9 Table**)  The genes of sDNB of every sample in stage IIIB for STAD.(XLSX)  Click here for additional data file
Genes (15): CST2, RBL1, DHRS2, MAGEC1, LHX9, ZNF525, EPYC, KDM5A, OR2B6, FOXL2NB, LCMT1, ZPLD1, CABP4, BAAT, CST4

Column: pcbi.1005633.s011.xlsx-Table_S9-Unnamed_31
Caption: STAD in TCGA (Table 1), and 20 sDNBs were identified from these 20 samples (**S9 Table**)  The genes of sDNB of every sample in stage IIIB for STAD.(XLSX)  Click here for additional data file
Genes (16): PRAME, IL11, ZKSCAN2, JPH3, AKR1C8, LYG1, APOA2, FGF19, ANKRD33, CXCL10, MDM2, ASB18, KCTD19, TRIM49B, KIAA1210, WNT2

Column: pcbi.1005633.s011.xlsx-Table_S9-Unnamed_32
Caption: STAD in TCGA (Table 1), and 20 sDNBs were identified from these 20 samples (**S9 Table**)  The genes of sDNB of every sample in stage IIIB for STAD.(XLSX)  Click here for additional data file
Genes (15): CDC14C, CDK5RAP1, NOXO1, VASH2, MCM8, BARHL2, ASPNAT, POU3F3, PLAU, CEACAM8, DCSTAMP, MATN3, LHX9, CFAP251, ATP8B3

Column: pcbi.1005633.s011.xlsx-Table_S9-Unnamed_33
Caption: STAD in TCGA (Table 1), and 20 sDNBs were identified from these 20 samples (**S9 Table**)  The genes of sDNB of every sample in stage IIIB for STAD.(XLSX)  Click here for additional data file
Genes (17): SIRT2, COL10A1, ADAM18, CGB5, DUSP9, PRAME, C4orf46, WNT2, PRG4, IGFBP1, C10orf105, HOXC8, RSPH6A, ZFP57, IBSP, NRM, TRMT6

Column: pcbi.1005633.s011.xlsx-Table_S9-Unnamed_34
Caption: STAD in TCGA (Table 1), and 20 sDNBs were identified from these 20 samples (**S9 Table**)  The genes of sDNB of every sample in stage IIIB for STAD.(XLSX)  Click here for additional data file
Genes (18): HP, SLCO1C1, CHIT1, CILP2, CFAP43, ELSPBP1, MYO18B, KRT40, LBP, TNFRSF11B, FBXO41, MMP11, UBD, PSMD3, KCND2, TMEM74B, BRDT, IGFL2

Column: pcbi.1005633.s011.xlsx-Table_S9-Unnamed_35
Caption: STAD in TCGA (Table 1), and 20 sDNBs were identified from these 20 samples (**S9 Table**)  The genes of sDNB of every sample in stage IIIB for STAD.(XLSX)  Click here for additional data file
Genes (16): CAPZA2, RRM2, SLC28A3, COL10A1, LIN28A, GGT5, LRP2, PSG9, TRPC3, ECEL1, MAGEA11, ADAMTS16, CSMD2, PPM1N, CPXM1, IBSP

Column: pcbi.1005633.s011.xlsx-Table_S9-Unnamed_36
Caption: STAD in TCGA (Table 1), and 20 sDNBs were identified from these 20 samples (**S9 Table**)  The genes of sDNB of every sample in stage IIIB for STAD.(XLSX)  Click here for additional data file
Genes (16): ZNF114, DIO1, POLR1C, KRT86, TAS2R13, AFF2, C1QTNF5, HMGA2, TRIML1, KRTAP4-1, NPHS1, MC2R, ALKAL1, CALCA, MAGEA3, SLC6A2

Column: pcbi.1005633.s011.xlsx-Table_S9-Unnamed_37
Caption: STAD in TCGA (Table 1), and 20 sDNBs were identified from these 20 samples (**S9 Table**)  The genes of sDNB of every sample in stage IIIB for STAD.(XLSX)  Click here for additional data file
Genes (13): TFEC, FMO1, CBY2, FBXW12, DRD1, COL11A1, CXCL9, RMI2, MMP10, OR1Q1, GAD1, TRARG1, NCF2

Column: pcbi.1005633.s011.xlsx-Table_S9-Unnamed_38
Caption: STAD in TCGA (Table 1), and 20 sDNBs were identified from these 20 samples (**S9 Table**)  The genes of sDNB of every sample in stage IIIB for STAD.(XLSX)  Click here for additional data file
Genes (15): DCSTAMP, GALNT9, COL5A1, SALL4, COL10A1, CST4, FGF9, ESM1, BAAT, CXCL11, APOA2, IPO8, PPBP, SLC17A9, DMBX1

Column: pcbi.1005633.s011.xlsx-Table_S9-Unnamed_39
Caption: STAD in TCGA (Table 1), and 20 sDNBs were identified from these 20 samples (**S9 Table**)  The genes of sDNB of every sample in stage IIIB for STAD.(XLSX)  Click here for additional data file
Genes (17): PSG3, EXD1, TNFRSF6B, DPF1, PIEZO2, SH2D5, MC2R, FLRT2, LMX1B, IGFBP1, FKBP4, PRR23A, CIP2A, CHRNG, POU4F1, ECEL1, CXorf65

Column: pcbi.1005633.s011.xlsx-Table_S9-Unnamed_40
Caption: STAD in TCGA (Table 1), and 20 sDNBs were identified from these 20 samples (**S9 Table**)  The genes of sDNB of every sample in stage IIIB for STAD.(XLSX)  Click here for additional data file
Genes (16): ACAN, SMTNL2, NLRP13, MIA, TRIM71, AHSG, DHRS2, MYO18B, IGFN1, MMP14, H2AC17, TNFRSF11B, PRKCG, STRA6, HMGA2, NKX2-5

Column: pcbi.1005633.s011.xlsx-Table_S9-Unnamed_41
Caption: STAD in TCGA (Table 1), and 20 sDNBs were identified from these 20 samples (**S9 Table**)  The genes of sDNB of every sample in stage IIIB for STAD.(XLSX)  Click here for additional data file
Genes (14): DPY19L1, GDPD5, GABRD, RTL4, ADAMTS3, SYNPR, PLK5, TRARG1, ZBTB8B, BGN, CACNG8, TFAP2D, MMP10, CCDC83

Column: pcbi.1005633.s011.xlsx-Table_S9-Unnamed_42
Caption: STAD in TCGA (Table 1), and 20 sDNBs were identified from these 20 samples (**S9 Table**)  The genes of sDNB of every sample in stage IIIB for STAD.(XLSX)  Click here for additional data file
Genes (15): FGF19, F2, GRB7, HHIPL2, CHST1, HOXC13, DHX34, KIAA1210, ARMC3, OR1E2, TNFSF11, C4BPA, CST4, ACTA1, GAD1

Column: pcbi.1005633.s011.xlsx-Table_S9-Unnamed_43
Caption: STAD in TCGA (Table 1), and 20 sDNBs were identified from these 20 samples (**S9 Table**)  The genes of sDNB of every sample in stage IIIB for STAD.(XLSX)  Click here for additional data file
Genes (17): MMP7, ZNF695, SPANXN3, FOXD4L6, HTRA4, CPZ, AIM2, HSD3B2, GABRD, DNAJC12, PRR23A, TMC7, C1QTNF8, RFPL4A, COL10A1, MYT1, TRPM6

Column: pcbi.1005633.s011.xlsx-Table_S9-Unnamed_44
Caption: STAD in TCGA (Table 1), and 20 sDNBs were identified from these 20 samples (**S9 Table**)  The genes of sDNB of every sample in stage IIIB for STAD.(XLSX)  Click here for additional data file
Genes (14): IFNL2, PLEKHG4, GABBR1, SIX1, ST7, CHI3L1, INHA, CNNM1, ZNF572, CXCL11, CABS1, CTHRC1, EVA1A, CLDN6

Column: pcbi.1005633.s011.xlsx-Table_S9-Unnamed_45
Caption: STAD in TCGA (Table 1), and 20 sDNBs were identified from these 20 samples (**S9 Table**)  The genes of sDNB of every sample in stage IIIB for STAD.(XLSX)  Click here for additional data file
Genes (15): THSD7B, ZNF474, SNX10, POTEF, WDR87, ZNF492, CST1, GTPBP2, OLIG3, ADD2, MMP3, FGF3, SLC15A5, OLR1, CXorf66

Column: pcbi.1005633.s011.xlsx-Table_S9-Unnamed_46
Caption: STAD in TCGA (Table 1), and 20 sDNBs were identified from these 20 samples (**S9 Table**)  The genes of sDNB of every sample in stage IIIB for STAD.(XLSX)  Click here for additional data file
Genes (14): CPM, PPBP, NALF1, LINGO3, IFNL3, MMP11, SCN10A, FAM170A, ADH1A, DNAH2, FANCG, APLN, KIAA1210, CHST13

Column: pcbi.1005633.s011.xlsx-Table_S9-Unnamed_47
Caption: STAD in TCGA (Table 1), and 20 sDNBs were identified from these 20 samples (**S9 Table**)  The genes of sDNB of every sample in stage IIIB for STAD.(XLSX)  Click here for additional data file
Genes (17): C4BPA, SEMA5B, COX7B2, RNFT2, BRINP2, GTPBP4, CXorf66, NMRK2, TNFSF11, KLHL32, PLAU, RELN, WNT2, DACT2, GABRD, ALDH1A2, SERPINE3

Column: pcbi.1005633.s011.xlsx-Table_S9-Unnamed_48
Caption: STAD in TCGA (Table 1), and 20 sDNBs were identified from these 20 samples (**S9 Table**)  The genes of sDNB of every sample in stage IIIB for STAD.(XLSX)  Click here for additional data file
Genes (18): PSG7, LIPC, FAP, SNCAIP, PIWIL1, HAS1, YARS2, CCL16, THBS2, POU6F2, LYZL2, CACNG8, CHRNB2, CLEC5A, HOXC13, GJB4, VWA5B1, OR11H2

Column: pcbi.1005633.s011.xlsx-Table_S9-Unnamed_49
Caption: STAD in TCGA (Table 1), and 20 sDNBs were identified from these 20 samples (**S9 Table**)  The genes of sDNB of every sample in stage IIIB for STAD.(XLSX)  Click here for additional data file
Genes (15): SPON2, NIBAN3, WNT2, RTL1, ADAMTS20, GLI1, PLPPR4, ALOX15, LAMP5, TPTE, TSPAN9, MAPK15, ESM1, CTHRC1, TNFRSF6B

Column: pcbi.1005633.s011.xlsx-Table_S9-Unnamed_50
Caption: STAD in TCGA (Table 1), and 20 sDNBs were identified from these 20 samples (**S9 Table**)  The genes of sDNB of every sample in stage IIIB for STAD.(XLSX)  Click here for additional data file
Genes (13): IGFN1, DCSTAMP, GJB7, DPPA4, SPON2, CYLC2, CLDN2, MSL1, BTN1A1, POTEF, ARMC10, CST4, CTHRC1

Column: pcbi.1005633.s011.xlsx-Table_S9-Unnamed_51
Caption: STAD in TCGA (Table 1), and 20 sDNBs were identified from these 20 samples (**S9 Table**)  The genes of sDNB of every sample in stage IIIB for STAD.(XLSX)  Click here for additional data file
Genes (13): CT55, CORIN, MMP1, C20orf204, CYRIB, MAGEC1, ZNF761, INHBA, FGD4, MOCS3, C5orf47, OSCAR, TFPI2

Column: pcbi.1005633.s011.xlsx-Table_S9-Unnamed_52
Caption: STAD in TCGA (Table 1), and 20 sDNBs were identified from these 20 samples (**S9 Table**)  The genes of sDNB of every sample in stage IIIB for STAD.(XLSX)  Click here for additional data file
Genes (13): VTN, HS3ST2, EGFL6, NPSR1, APOD, TCF23, DCSTAMP, HNF1B, LRRN4, STK31, ACTL8, HLA-DOA, FOXD4

Column: pcbi.1005633.s011.xlsx-Table_S9-Unnamed_53
Caption: STAD in TCGA (Table 1), and 20 sDNBs were identified from these 20 samples (**S9 Table**)  The genes of sDNB of every sample in stage IIIB for STAD.(XLSX)  Click here for additional data file
Genes (13): BRDT, CCL7, TERB2, MASTL, CGAS, EN2, DRGX, GCM1, TBCC, CALHM3, AARS2, ZNF761, RCN3

Column: pcbi.1005633.s011.xlsx-Table_S9-Unnamed_54
Caption: STAD in TCGA (Table 1), and 20 sDNBs were identified from these 20 samples (**S9 Table**)  The genes of sDNB of every sample in stage IIIB for STAD.(XLSX)  Click here for additional data file
Genes (17): LOX, INHA, IFNL1, ERLIN2, CSRP3, CYP4F8, ADAMTS20, OR10G3, ILDR2, CST1, BLM, PYCR2, ETV4, NPBWR1, CPXM1, NRCAM, ALB

Column: pcbi.1005633.s011.xlsx-Table_S9-Unnamed_55
Caption: STAD in TCGA (Table 1), and 20 sDNBs were identified from these 20 samples (**S9 Table**)  The genes of sDNB of every sample in stage IIIB for STAD.(XLSX)  Click here for additional data file
Genes (13): DDX52, MAPK8IP2, EBLN1, CILP2, LBP, UCN2, LUZP2, PSMD3, PRG4, RFPL2, LECT2, DPY19L1, MMP13

Column: pcbi.1005633.s011.xlsx-Table_S9-Unnamed_56
Caption: STAD in TCGA (Table 1), and 20 sDNBs were identified from these 20 samples (**S9 Table**)  The genes of sDNB of every sample in stage IIIB for STAD.(XLSX)  Click here for additional data file
Genes (15): MAGEA4, COL11A1, PRTN3, ORC5, PI15, PRSS21, CGB8, C6orf15, ESM1, CHRNB3, SEMG2, DNA2, ABCC4, SAGE1, ACTBL2

Column: pcbi.1005633.s011.xlsx-Table_S9-Unnamed_57
Caption: STAD in TCGA (Table 1), and 20 sDNBs were identified from these 20 samples (**S9 Table**)  The genes of sDNB of every sample in stage IIIB for STAD.(XLSX)  Click here for additional data file
Genes (14): TMEM151B, CHIT1, FAP, ESM1, C1QTNF6, ALPP, NOX5, TTI1, TBX5, LOX, CRP, OC90, BAAT, SPARC

Column: pcbi.1005633.s011.xlsx-Table_S9-Unnamed_58
Caption: STAD in TCGA (Table 1), and 20 sDNBs were identified from these 20 samples (**S9 Table**)  The genes of sDNB of every sample in stage IIIB for STAD.(XLSX)  Click here for additional data file
Genes (15): ONECUT1, PLAG1, ADAMTS2, STRIP2, NUP62CL, SERPINA10, CDC6, POGLUT2, MIOX, PAPPA, GALNT15, COL5A2, C1orf185, MANSC4, PCDH12

Column: pcbi.1005633.s011.xlsx-Table_S9-Unnamed_59
Caption: STAD in TCGA (Table 1), and 20 sDNBs were identified from these 20 samples (**S9 Table**)  The genes of sDNB of every sample in stage IIIB for STAD.(XLSX)  Click here for additional data file
Genes (14): SLCO1B1, ADAMTS12, FGF19, TEKTL1, KCNJ6, MIEN1, CPNE1, SLC38A11, ITIH2, C2CD4C, TREM2, GP5, OR51Q1, JPH3

Column: pcbi.1005633.s011.xlsx-Table_S9-Unnamed_60
Caption: STAD in TCGA (Table 1), and 20 sDNBs were identified from these 20 samples (**S9 Table**)  The genes of sDNB of every sample in stage IIIB for STAD.(XLSX)  Click here for additional data file
Genes (16): OLR1, GJA4, DCSTAMP, DMBX1, SUPT5H, PF4V1, KLF14, PCDHB9, ITIH2, GABRD, TBC1D21, DIO3, CYLC2, WNT2, ADIPOR2, HS3ST2

Column: pcbi.1005633.s011.xlsx-Table_S9-Unnamed_61
Caption: STAD in TCGA (Table 1), and 20 sDNBs were identified from these 20 samples (**S9 Table**)  The genes of sDNB of every sample in stage IIIB for STAD.(XLSX)  Click here for additional data file
Genes (14): MEST, MSR1, CFAP57, EPYC, OR10G2, RFC4, FEZF1, NALF1, PRDM14, XRCC2, BAAT, CTSB, NOX1, RIMS4

Column: pcbi.1005633.s011.xlsx-Table_S9-Unnamed_62
Caption: STAD in TCGA (Table 1), and 20 sDNBs were identified from these 20 samples (**S9 Table**)  The genes of sDNB of every sample in stage IIIB for STAD.(XLSX)  Click here for additional data file
Genes (15): OR2B6, NHS, IFITM10, P3H4, FOXE3, E2F7, MMP11, ESM1, BPIFB4, INHBA, COCH, ADAM12, ARAP3, ACBD7, CTHRC1

Column: pcbi.1005633.s011.xlsx-Table_S9-Unnamed_63
Caption: STAD in TCGA (Table 1), and 20 sDNBs were identified from these 20 samples (**S9 Table**)  The genes of sDNB of every sample in stage IIIB for STAD.(XLSX)  Click here for additional data file
Genes (18): MAP4K4, PRDM9, LEP, STRA6, IL24, H3-4, TNFAIP6, DSN1, SIX3, CTHRC1, CLEC2L, GPR158, PRM2, OLFML2B, CRTC3, CILP2, KRTAP5-6, DNAH6

Column: pcbi.1005633.s011.xlsx-Table_S9-Unnamed_64
Caption: STAD in TCGA (Table 1), and 20 sDNBs were identified from these 20 samples (**S9 Table**)  The genes of sDNB of every sample in stage IIIB for STAD.(XLSX)  Click here for additional data file
Genes (14): DPYS, ALPG, DRD1, FRMD5, MGARP, GNGT1, CCHCR1, DMRTC2, PGAP3, ZNF114, CBY2, IGFL3, POP4, UBD

Column: pcbi.1005633.s011.xlsx-Table_S9-Unnamed_65
Caption: STAD in TCGA (Table 1), and 20 sDNBs were identified from these 20 samples (**S9 Table**)  The genes of sDNB of every sample in stage IIIB for STAD.(XLSX)  Click here for additional data file
Genes (18): TPPP3, ACP6, MMP10, NLRP5, UBD, MACROD2, CORIN, LHX2, STK31, UPK3A, KIF14, SULF1, FGF3, ALOX15, SMARCC1, MAPK15, SPANXN3, KCNK15

Column: pcbi.1005633.s011.xlsx-Table_S9-Unnamed_66
Caption: STAD in TCGA (Table 1), and 20 sDNBs were identified from these 20 samples (**S9 Table**)  The genes of sDNB of every sample in stage IIIB for STAD.(XLSX)  Click here for additional data file
Genes (16): PAX2, FOXJ1, HAVCR1, MAEL, ZC3H11D, COL1A2, CST4, SPARC, MUCL1, CST1, TBX15, DKK1, TMEM202, FOXH1, LIN28A, MAGEA4

Column: pcbi.1005633.s011.xlsx-Table_S9-Unnamed_67
Caption: STAD in TCGA (Table 1), and 20 sDNBs were identified from these 20 samples (**S9 Table**)  The genes of sDNB of every sample in stage IIIB for STAD.(XLSX)  Click here for additional data file
Genes (14): ESM1, PRSS35, ATP8B3, MYH1, CLDN2, DCDC2, ANO3, SLC24A1, OR10Q1, TRIM71, MS4A6E, SLC30A3, POU5F1B, COL3A1

Column: pcbi.1005633.s011.xlsx-Table_S9-Unnamed_68
Caption: STAD in TCGA (Table 1), and 20 sDNBs were identified from these 20 samples (**S9 Table**)  The genes of sDNB of every sample in stage IIIB for STAD.(XLSX)  Click here for additional data file
Genes (17): ZFP57, USP26, SNX10, PCCA, UPK3A, FAM131B, PRAME, CHIT1, CCDC198, CAMK2N2, URI1, SMTNL2, CILP2, INSYN2B, SRMS, IBSP, KCTD19

Column: pcbi.1005633.s011.xlsx-Table_S9-Unnamed_69
Caption: STAD in TCGA (Table 1), and 20 sDNBs were identified from these 20 samples (**S9 Table**)  The genes of sDNB of every sample in stage IIIB for STAD.(XLSX)  Click here for additional data file
Genes (13): COL10A1, COL5A1, CADPS, NEB, VGLL1, KIAA1210, TAFA2, ZFP42, DMBX1, LOX, HOXC13, ZNF469, SSTR5

Column: pcbi.1005633.s011.xlsx-Table_S9-Unnamed_70
Caption: STAD in TCGA (Table 1), and 20 sDNBs were identified from these 20 samples (**S9 Table**)  The genes of sDNB of every sample in stage IIIB for STAD.(XLSX)  Click here for additional data file
Genes (14): OR1F1, INHBA, MXRA5, FTHL17, CFAP47, SLC13A5, NOXO1, MSR1, HUNK, WNT2, COL1A2, CSN1S1, NANOS2, NEB

Column: pcbi.1005633.s011.xlsx-Table_S9-Unnamed_71
Caption: STAD in TCGA (Table 1), and 20 sDNBs were identified from these 20 samples (**S9 Table**)  The genes of sDNB of every sample in stage IIIB for STAD.(XLSX)  Click here for additional data file
Genes (13): COL11A1, EXD1, SH2D5, NEB, HP, TPX2, TMEM248, ADAMTS2, CHRND, HMGA2, FAM81A, EN1, CST2
